Paper: PMC12049775
Source: Rummagene, which extracts columns of genes from supplementary tables. Genes are given as human symbols even where the study used another organism, and not in the table's order.

Column: 40478_2025_2007_MOESM6_ESM.xlsx-Upregulated_genes_TLSpositiveBr-TableS5_Differentially_expressed_genes_in_TLS-positive_and_TLS-negative_BrM
Genes (719): RCSD1, CTSK, IL36G, CCDC69, IL18R1, C1QA, CD74, RHOG, CD274, SCARF1, KIAA1755, LHFPL4, RNF222, CCDC141, AIF1, HAMP, IGSF6, ARHGAP25, EMP3, JAML, CNR2, ANTXR2, SLC17A3, PRDM1, COL6A1, FCGR2A, COL5A3, SELL, MMP19, GABRP, LTA, FBXO6, HLA-DOA, PTPN22, SFTPA1, LAPTM5, MEI1, LOXL4, MYOC, LAMA4, IL24, FLT3, CTLA4, TRPC6, MXRA7, DCSTAMP, DOCK10, ADGRE2, JAK3, TBXAS1, SLFN14, CPA3, FAM216B, NCKAP1L, GIMAP1, ICAM3, CHRNA6, OSCAR, SNX6, CMKLR1, NTM, INHBA, KCNJ16, TIPE2, ZNF683, IL2RB, IDO1, GPR84, GIMAP4, TMEM273, GAB3, PDE1B, ZNF521, CTSC, ATP8B2, AOX1, THEMIS, RAB8B, SLCO2B1, CD48, EFEMP2, NCF2, C7, GZMA, FCGR2C, CLEC11A, FCER1G, CD209, TDRD10, ITGAX, TNFAIP8, KLRG1, B2M, CCL19, MAN2B1, MUC21, TYROBP, ARHGAP45, CYTIP, FPR3, OR2I1, APOBEC3H, CYBB, FAP, LTB, CD53, HLA-DMB, TLR2, CCDC80, SYPL2, FN1, MAF, DNASE1L3, EPSTI1, PYHIN1, TIFAB, EPHA3, TRIM69, INSYN2B, CYSLTR2, EBI3, C3AR1, IRF1, C1R, MS4A14, SIRPD, LST1, SH2D3C, IL2RA, ABCD2, C3, SH2D1A, APOA2, CYTH4, NUGGC, BTBD19, IKZF1, FPR2, CASS4, BFSP2, MSC, BMP6, SPATC1, CLEC1A, CD300LB, PHOSPHO1, SERPING1, APOL3, KCTD12, RASAL3, FCRL1, IL27RA, LIX1L, PLA2G7, BCL2A1, FCGR1A, CLEC4G, CD52, NECAP2, FGR, GAA, ABI3, SIGLEC10, PILRA, TFEC, HVCN1, CD163, ARRB2, WARS1, XIRP1, VSTM2L, GIMAP6, MYO1F, SASH3, ETS1, SLAMF8, HAPLN3, LCK, UBE2L6, SMAP2, WWTR1, TNFAIP6, IL4I1, IL7R, GZMB, FERMT3, SPIB, LILRB2, RUNX1T1, FMO2, C1QC, STAT1, ITGAE, PARVG, EMILIN2, ADORA3, MAP4K1, CST7, DCN, HGF, PTPRC, ADGRE1, ITGAM, LAIR1, CD72, GRAP2, GPR174, KLRC4, CD247, IL5RA, FAM78A, CD1D, CD180, SPI1, SLC11A1, PARP15, CLEC9A, EGFLAM, EOGT, IL20RB, WIPF1, LIPA, SPN, FCRLA, LYL1, CORO1A, PNOC, AEBP1, SLC7A7, UBASH3A, SAMSN1, SLC2A3, CCR7, DEPP1, MS4A7, FOLR2, AXL, CAV2, NCOR2, MS4A2, ARHGAP30, STAT4, CD79B, CD4, MYO1G, F2RL2, THBS1, APOE, ADAP2, FAS, SPINK13, QRFPR, DHRS9, DOK3, LRRC18, CXCL12, ADGRA2, BIRC3, HLA-DQB2, DOCK2, ITGAL, LY9, CRTAM, ADAMTS12, SLAMF6, LRRC25, CEACAM4, RGS20, PIK3AP1, LILRA6, CIITA, TIGIT, CCM2, BTN3A1, TRIM22, FLI1, TTC24, CD6, THBS2, TRANK1, CD3D, LAX1, SDC3, MS4A4A, LILRA5, GTSF1, SLC34A2, GBP1, FGD3, FCN1, CXCL5, CEACAM21, HIC1, SIGLEC14, VSIG1, SFRP4, ARHGEF6, NKG7, CD38, BIN2, PLAT, FCAR, PIM2, IGFBP7, KLHL6, UBD, SLC2A5, FCMR, SNAI3, HOPX, NCR1, NCF1, NFKBIE, LY86, IGLL5, LRRC8C, GLIPR1, CR1, HLA-DPA1, RAB42, GCSAML, CCL2, ITK, TIPARP, ARMC12, IL15, CCN4, MERTK, TP63, FCRL3, PZP, ANGPTL4, IL18, COL6A3, GNGT2, LILRB5, PRAM1, ARRDC5, SMPD1, LILRA1, CAVIN1, MS4A6A, ZNF831, MITF, GLRX, NCF4, SLC37A2, ARHGAP15, CCR4, RASGRP4, TSPAN4, CSF2RB, GPR132, IRF5, CXCL9, CXCL13, C19orf38, CD96, KLRC1, TSPAN32, LOC102724971, TMC8, TPSAB1, PDCD1, DNAJC5B, RIN3, DAB2, IGF1, TNFSF14, SIRPB1, MARCO, TMEM156, FES, NLRC3, CCL13, BICC1, C1S, PTAFR, RASSF4, TNFRSF1B, SIT1, PPM1M, CTSZ, HK3, CTSE, ADAMTSL4, MRGPRF, NPR3, PSMB9, GMFG, SIGLEC8, NT5E, SOCS3, DOCK8, SIPA1, LUM, NAIP, IL16, GFRA1, JCHAIN, GIMAP7, CHST12, FGD2, VNN2, WNT1, PTPRCAP, LRRN4, TAGAP, TNFAIP3, CD7, ITGB7, JAK2, BANK1, ATP8B4, CLEC17A, ACAP1, CD14, STX11, MEFV, FUCA1, ADAMDEC1, PHC2, C16orf54, COL6A2, FBXO40, TNFRSF9, BLK, EFEMP1, P2RX5, TYMP, P3H2, PSTPIP1, GIMAP5, HLA-DRB1, RASGRP2, PATL2, P2RY10, COL19A1, APOL1, LOC102723407, FPR1, CD93, HCLS1, KCNJ15, ISLR, PODN, STARD8, CPXM1, FCRL5, PDCD1LG2, ICOS, SLC15A3, CALHM6, CD3G, RNF166, FCGR3A, GIMAP8, IGDCC4, ADAMTS6, ITGB2, CCR5, C1orf162, STAT5A, PDPN, CFL2, WDFY4, BTN3A3, CXCL8, ICAM1, CD300C, CD84, TLR7, TRAT1, SIRPG, P2RY1, HCAR3, COL15A1, SELP, SFTPB, PTGDR, HLA-DQA2, FBLN2, FCER2, KCNJ8, LPXN, CXCL10, GZMK, HLX, DCC, SLA, PTPN7, RNASE6, EMILIN1, SLAMF7, TSPAN33, TASL, KLRD1, PIK3R6, FAM9B, TMEM106A, LAMA1, CD80, OLFML2B, RBMS3, C1QB, DPEP2, GPR141, TAP1, ABCA6, LGI4, LILRB4, CD8A, HAVCR2, SIGLEC6, CIBAR2, SIGLEC9, SCIMP, PCOLCE, TREM2, CD300A, HEG1, WNT2, CLEC4E, ENAM, LAP3, ARSA, CD3E, GZMH, CD300LF, TRAF3IP3, FJX1, WDR86, CD69, SYNE1, CR1L, SNX20, SLCO1B3, TLR4, IL6, CSF1R, SHE, EOMES, VEGFC, SH2B3, SP140, LILRA3, CHIT1, BTK, CD300E, PIK3R5, EHD1, NPL, TBX21, INMT, SRGN, MPEG1, CTHRC1, IL33R, STING1, FAM20A, TNFSF4, OLFML1, ITGA4, ALOX5AP, GREM1, TLR10, CCL18, SIRPB2, HLA-DOB, CCL5, CD27, NFAM1, LRRTM4, GPR65, PDGFRA, MNDA, MMP12, OSR1, HLA-DPB1, VSIR, CYP11B1, KLHDC7B, LPCAT1, CTSW, CPQ, P2RY13, CD86, PTGFR, HLA-DRA, GSDMC, ZNF469, LILRB1, NID2, RHEX, PIK3CG, STK10, IL12RB1, EVI2B, PTGER2, IL21R, GBP2, GNLY, ASB2, CCL7, PLXNC1, APOBEC3G, DOK2, PLEKHO2, TESPA1, P2RX1, XCR1, MSR1, CD28, CTSO, PLA2G2D, NPTX2, CCR2, NAMPT, SUCNR1, VSIG4, C11orf21, COL14A1, CLEC10A, SSH1, BTLA, WAS, ECM1, IL10RA, MCEMP1, SLAMF1, RASGRP1, INSM2, GBP4, SIGLEC1, IPCEF1, MEF2C, MRAS, CXCL11, GNAI2, CD2, PRRX1, F13A1, MRC1, ZBED2, IFFO1, FCRL6, FBN1, PRDM8, P2RX7, IRAG2, TNFRSF13B, CD40LG, FASLG, SLC9A9, IL18RAP, FGL2, CTSB, NLRP3, SFTPA2, CCL8, NLRC4, FOXF1, FCRL2, CCR1, MS4A4E, GPR15, ZAP70, ADAMTS10, ADAMTS2, UNC13D, MSN, CFH, CCL4, AIM2, VCAM1, FCGR2B, MS4A1, ENG, CD33, GPSM3, STAB1, KLRK1, PTGIS, TNFRSF8, MMP25, CAV1, PPP1R18, LCP2, CD79A, ESR1, ITIH5, HCST, APBB1IP, HLA-DMA, TNIP3, GBP5, PDK4, ALPK2, ST6GALNAC6, APOC1, LGMN, CLCNKA, SELPLG, S1PR1, SLFN12L, SULF1, RARRES2, MPZL2, HLA-DQA1, TNFRSF4, ARHGAP9, TLR8, PLEK, HTR2C, IGFLR1, TNFSF13B, COL3A1, TGFB1, CIMAP1B

Column: 40478_2025_2007_MOESM6_ESM.xlsx-downregulated_genes_TLSpositive-TableS5_Differentially_expressed_genes_in_TLS-positive_and_TLS-negative_BrM
Genes (144): UGGT2, AKAP11, TSPAN8, ING1, LRRC10B, ARHGEF7, SRSF6, ASCL1, ARGLU1, ASCL2, PHGR1, ZFP62, IGFL4, TFDP1, HEPACAM2, COL2A1, EPS8L3, PAH, ANKRD34B, CACNB2, PPIG, LGALS4, LRP4, TERF1, DIPK1C, AXIN2, HNRNPU, HOXB8, ABHD13, GLOD5, TFF3, FAM167A, SUPT20H, DAB1, MYO1A, ST6GAL2, SYNGR4, ANKRD10, MED4, CHD6, HMGCS2, GPHRB, OSER1, EFCAB5, IPO5, CUL4A, RALGPS1, CHAMP1, PIWIL1, GRTP1, NPY1R, GYG2, NAA16, KCNJ6, OBI1, A1CF, DRD2, TMPRSS6, ABCC11, PCSK1, CRYBA2, EBP, ST18, PCID2, BCL2L14, RFC3, GPALPP1, CPLX2, SLC25A15, OLFM4, GPR137C, SRRM4, DMRT2, MYCN, PGC, CALML3, AUH, NOTUM, NEURL1, FMR1, MTRF1, CPB1, BCL2L15, PROX1, CLEC3A, ARL5B, ZNF57, SYTL5, STX19, UNC93A, SSTR1, C9orf50, PCK1, SLC6A4, TUBGCP3, HMCN2, TRH, MUCL1, H1-5, NKD1, IHH, PRR15, MCF2L, SLC13A3, EXOSC8, GJB1, STUM, TTPA, RET, MTUS2, CBLN1, KBTBD7, IRX2, AR, ADAMTS19, INSIG1, MALRD1, FCN2, GIPC2, CCDC122, UPF3A, SOWAHA, KIF19, NCOA5, ZNRF3, TH, ZSWIM1, PTPRR, MYOM3, MUC6, SCN2A, PCCA, PROSER1, CFTR, TRIM31, NAXD, NEUROG2, GP2, ZBTB26, ZNF33A, VIL1, CDH17, ABCC8, NXPH1
